Paper: PMC12580880 (part 13 of 20)
Source: Rummagene, which extracts columns of genes from supplementary tables. Genes are given as human symbols even where the study used another organism, and not in the table's order.

Column: CAS-116-3066-s010.xlsx-Skin_down-Skin_M_716
Genes (13): AHCYL1 C6orf163 CALM1 DERL1 FBXW11 PCBP1 PTPRH RRAGA STAU1 UBB UBQLN2 YWHAG ZFAND3

Column: CAS-116-3066-s010.xlsx-Skin_down-Skin_M_80
Genes (284): ABL1 ACTB ACTG1 ACTN4 ADCY3 ADCY7 ADI1 ADM AKNAD1 ALDH6A1 ALKAL2 ALPK1 ALS2 ANGPTL4 ANXA1 ANXA2 APOL2 APOL6 ARID5B ASXL1 ATL1 ATP6V0E1 B4GALT1 BCL3 BDKRB2 BIRC3 BPNT1 BTD CALB1 CALCA CAP1 CAPN11 CASP4 CCDC171 CCKBR CCL2 CCL20 CCM2 CCND2 CCNDBP1 CCNP CD44 CD9 CDC42EP4 CEBPB CEBPD CEMIP2 CENPO CHSY1 CIPC CISH CLCF1 CLIC1 CNN2 COPB2 CRISPLD2 CTNNA1 CXCL16 CYBC1 CYFIP1 DDX60 DHTKD1 DIRAS2 DISP1 DSE DTX3L DUSP22 EDEM2 EHBP1L1 EIF4EBP1 EMP1 EPGN EVA1C FAM135B FAM20C FAM217B FFAR2 FHL2 FSCN1 FSTL3 GADD45A GADD45B GALNT18 GBP1 GFPT2 GLI3 GNG5 GPD1L GPNMB GPR153 GPR68 GRINA GRM1 GSTK1 HAPLN3 HDAC1 HELZ2 HMOX2 HMSD HOGA1 HRH1 IER5L IFI16 IFIH1 IFNGR1 IFNGR2 IL10RB IL13RA1 IL17C IL1A IL1R1 IL20 IL33R IL4R IQCC IRAK2 IRF1 IRF9 ISG20 KCNA2 KCNJ3 KLHL32 KSR1 LCN8 LDHAL6B LENG9 LGALS3 LIF LRRC46 LTBR MAFF MAP3K14 MDFI MEDAG MGAT1 MSN MT1A MT1E MT1F MT1G MT1H MT1M MT1X MT2A MTHFD2 MYD88 MYH9 MYL12A MYO1D MYO1E MYOF MYT1 NAB1 NAMPT NDRG3 NDST3 NFIL3 NFKB2 NFKBID NFKBIE NNMT NOD1 NUAK1 NUMBL NXN OSGEP OSMR PARP12 PARP9 PAX1 PAX6 PCDHAC2 PCSK1 PDGFC PDLIM1 PDPN PGS1 PHC2 PHETA2 PHF24 PKDREJ PLAGL1 PLAU PLEKHG6 PLIN2 PPM1E PPM1F PPP1R18 PRDM10 PSTK PTGFRN PTP4A3 PTX3 PXN PYGL RAB27A RABGAP1L RAP1B RASA3 RASD1 RBM20 RELB REPS2 RHOA RIGI RIN2 RNF122 RNFT2 RSPH3 RTN4RL2 S100A10 S100A11 S1PR2 SAT1 SBNO2 SCD5 SCN8A SECTM1 SERPINB1 SERPINE1 SERPINF2 SFI1 SH2D5 SHC1 SHMT1 SKIDA1 SLC25A14 SLC25A38 SLC39A1 SLC39A14 SLC43A1 SLC9A1 SLCO4A1 SNX33 SOD2 SP110 SPICE1 SQOR SRF SSBP3 STAT1 STAT3 STIM2 STOM STXBP5L TAGLN2 TGFB1 TGIF2 TINF2 TLCD2 TLE4 TMBIM1 TNFAIP1 TNFRSF1A TNFRSF6B TNFSF13B TNIP2 TOR3A TOR4A TP53I11 TPBG TPM4 TRIM21 TRPM2 TSKU TTF2 UAP1 UBE2E3 UBE2Z UNC79 VASP VCL VWA5A WDR1 WLS WTAP XRN2 YBX3 YWHAH ZC2HC1A ZNF107 ZNF138 ZNF681 ZP2

Column: CAS-116-3066-s010.xlsx-Skin_down-Skin_M_81
Genes (164): AGO2 AKR7A2 ALKBH7 APRT ATP5MC2 ATP6V1F BAD BCR BLOC1S1 BLVRB CASC3 CCDC12 CDKN2D CFAP418 CHMP2A COMMD1 COX4I1 CPLANE1 CSRNP3 CTPS2 CUTA CYTH1 DAPK3 DDRGK1 DHFR2 DHRS4 DHRS4L2 DNAJC4 DPH1 ECI1 ECSIT EDF1 EIF3F EIF3G EIF3K ELAC1 ELOF1 EMC6 EMD EPOP ERF FBXL12 FIS1 GCHFR GRHPR GSTP1 GUK1 HACD4 HIC2 HIGD2A HSF1 IDH3G IFT56 INO80B IRGQ JOSD2 KAT8 KLF16 KLHL26 LRP2BP LRRC23 MAFG MAFK MAPKAPK2 MBD1 MEF2D MEX3D MGMT MNT MRPL11 MRPS24 MRTFB MVB12A MZT2A MZT2B NARF NDUFB11 NMRAL1 NOP53 NOSIP NXF1 OGFR OVCA2 OXA1L PEX16 PGLS PHB2 PIGB PIH1D1 PIP4P1 PLEKHM2 POLR2I PPDPF PQBP1 PSMD4 PSMG3 PTRHD1 QNG1 RAD23A RAG1 RALGDS RALY RASAL2 RBFA RELT RFXANK RNF126 RNF14 RNF181 RPL10 RPL13 RPL18 RPL18A RPL28 RPL29 RPL36 RPL8 RPLP1 RPLP2 RPP21 RPP25L RPS15 RPS19 RPS2 RPS28 RPS5 RPS9 SCNM1 SDHAF2 SEPTIN1 SERGEF SESN2 SF3B5 SHKBP1 SLC25A3 SLC25A6 SLC35A5 SLC39A4 SNX25 SPATA2L STX8 TCAF1 TMEM144 TMEM205 TMEM219 TMEM231 TSR2 TXN2 UBA52 UBXN1 UXT VPS37B WDR13 WDR35 YTHDF1 ZMYND12 ZNF311 ZNF598 ZNF611 ZNF701 ZNF713 ZNF765 ZNF90 ZNHIT1

Column: CAS-116-3066-s010.xlsx-Skin_down-Skin_M_853
Genes (43): ARHGAP32 B3GALNT2 B4GALNT3 C6orf132 CBX4 CD164L2 CDYL2 CELSR1 CRTAM CYB561 DAPL1 DDR1 E2F2 EFNA3 EFNA4 EMP2 HES2 HMG20B IFFO2 IRX4 ITGB4 KREMEN1 KRT222 LRRC8E MAFB MICAL2 PKP1 PKP3 PPP1R13L PSD4 PTPRF RAB39B RAB6B SACK1G SACK1H TANC2 TENT5B TMEM170B TNS4 TRIM29 VANGL1 ZNF516 ZNF750

Column: CAS-116-3066-s010.xlsx-Skin_down-Skin_M_857
Genes (12): CSK DESI1 ERBB2 KIAA0930 MAPKAPK3 MICALL1 PPT2 RTL10 SH3BP5L SLC27A4 TBC1D14 UBL4A

Column: CAS-116-3066-s010.xlsx-Skin_down-Skin_M_963
Genes (19): ACTB ACTG1 ATP6V0E1 CAP1 COPB2 DIRAS2 EIF4EBP1 ISG20 MSN MYH9 MYL12A PAX6 RHOA SLC25A14 SRF TPM4 VCL WDR1 YWHAH

Column: CAS-116-3066-s010.xlsx-Skin_down-Skin_M_968
Genes (32): CCDC12 CDKN2D CSRNP3 DAPK3 DPH1 ELAC1 EMD GUK1 HACD4 HSF1 IFT56 KAT8 MBD1 NARF OGFR OVCA2 PIP4P1 PSMG3 QNG1 RAG1 RNF126 RNF14 SDHAF2 SLC35A5 TCAF1 TMEM144 UBXN1 WDR35 ZNF611 ZNF701 ZNF713 ZNF765

Column: CAS-116-3066-s010.xlsx-Skin_down-Skin_M_969
Genes (33): AGO2 BCR CASC3 CPLANE1 CTPS2 CYTH1 DHFR2 EPOP ERF FBXL12 HIC2 IRGQ KLF16 KLHL26 MAFG MAFK MAPKAPK2 MEF2D MNT NXF1 PIGB PLEKHM2 RALGDS RELT SESN2 SPATA2L TMEM231 VPS37B YTHDF1 ZMYND12 ZNF311 ZNF598 ZNF90

Column: CAS-116-3066-s010.xlsx-Esophagus_up-Esophagus_M_1330
Genes (18): AFG2A BRCA1 CEP152 CEP78 CNTNAP2 CPAP DHFR DSCC1 DUT FAM81A FIRRM MCM8 MNS1 POLA1 PRIM2 PSMC3IP SMC1A ZRANB3

Column: CAS-116-3066-s010.xlsx-Esophagus_up-Esophagus_M_1584
Genes (60): A4GNT ABCC6 ALDOB ANXA10 ARHGDIG ARX ATP4B BTNL8 C2orf72 CCKBR CFAP90 CHGA CLDN18 COL2A1 CTSE ERLN FBP2 FUT9 GATA4 GHRL GKN1 GKN2 GSTA2 HABP2 HGD HNF1A HNF1B INSM1 ISL1 ITPKA KCNE2 KCNH6 KIF12 LCN12 MMP15 MUC6 NPM2 NR1H4 PALM3 PDIA2 PLA2G10 PROC RAB3B RFLNA SCGN SHH SHISA2 SLC3A1 SLC5A5 SMIM24 SST TMED6 TRIM31 TTR UGT2B15 USH1C VGF VILL VWA5B2 ZDHHC23

Column: CAS-116-3066-s010.xlsx-Esophagus_up-Esophagus_M_336
Genes (9): CPXM1 CTHRC1 DPP4 FAM180A FAP GPNMB MMP14 MMP2 OMG

Column: CAS-116-3066-s010.xlsx-Esophagus_up-Esophagus_M_40
Genes (69): ABCA10 ABCA6 ABCA9 ABCC2 ABL1 ACSS3 ADAMTS15 ADAMTS5 ADGRD1 ADH1B ADH4 ANGPTL1 AOX1 APOD ARMC12 ARRDC2 ASIP CBS CCDC39 CNR1 CRISPLD2 CUTC CYP1A1 CYP1A2 EDN1 FMO3 FST GALNT15 GGT5 GPR150 HS3ST2 IRAK3 KLHL26 LAMA2 LAMC1 LCN10 LCN6 LRRK1 MAMDC2 MEF2A MFGE8 MMP19 MUSK MYO7B NID1 NPTX2 PDK3 PEX5L PGF PIK3R1 PTPRG QRFP REV3L RHOBTB3 RNF157 RPGR RPS6KA2 SERPINA3 SERPINA5 SH3PXD2B SOCS2 SPARCL1 SSH2 TGFBR3 TIMP4 TMC2 WASF3 ZFHX3 ZNF728

Column: CAS-116-3066-s010.xlsx-Esophagus_up-Esophagus_M_714
Genes (35): ACTL8 ADISSP ARHGEF39 CDC7 CDK2 CDK4 DNMT1 FOXRED2 GPATCH11 GPR19 HAUS6 IPO9 LSM2 MCM3 MCM5 MCM6 MCM7 MLH1 MSH6 NABP2 POLA2 POLD3 RPA1 SCLY SEPHS1 SLC68A1 SRBD1 TCOF1 TCTN3 TOP3A TUBA1B TUBB WDR76 ZNF367 ZNF732

Column: CAS-116-3066-s010.xlsx-Esophagus_down-Esophagus_M_1046
Genes (55): ABI1 ADK AFG2B AFTPH ARF6 ATP11B B3GNT2 B4GALT5 CCDC82 CD2AP CDKN2B CDS1 CHST3 CS ELOVL1 GAREM1 HDIP1 HPSE IQCE KLF3 MACROH2A1 MAP2K4 MBD2 MDC1 MED8 MRPS10 NAA20 OGG1 ORMDL2 OSTF1 PAFAH1B1 PPP1CC PPP2R2A RAB5IF RAP2A RBM8A RFFL SENP2 SLC10A7 SLC27A4 SMC4 SRSF9 TARS3 THEM4 TIGD4 TMEM150A TRAF6 TRIM59 TSG101 TUBA1C TVP23B ZBTB43 ZNF207 ZNF783 ZNF827

Column: CAS-116-3066-s010.xlsx-Esophagus_down-Esophagus_M_1047
Genes (41): AP3S1 ARL1 ARPC2 ARPC3 CDC42 CHMP4B CHP1 CHRNB2 CMAS COA8 DYNLT3 ETFDH FAM162A FZD8 H3-3A IMPA1 KCNMB3 KIAA1958 LAMTOR3 LTA4H MADD MFSD1 MOB4 NCSTN NEU3 NIPA1 PEX13 PLS3 RAB11A RAB18 RAMAC SCOC SDHC SUCLG1 TAF7L TMBIM6 TVP23A UBE2A VTI1B YWHAZ ZNF706

Column: CAS-116-3066-s010.xlsx-Esophagus_down-Esophagus_M_1365
Genes (16): CCDC85B EFNB1 ELF4 ELK1 FOSL1 GRK6 HBEGF IRF2BP2 KDM6B MNT MTMR4 PLEC SLC25A25 SPATA2L WEE1 WNT9A

Column: CAS-116-3066-s010.xlsx-Esophagus_down-Esophagus_M_1440
Genes (24): ALAS1 AMDHD2 BTBD1 CEMP1 CNBP COPS2 EIF3J GTF2B LRRC27 MAP3K7 MAPK1IP1L PNRC2 PURB RSRC2 SLC38A2 SMNDC1 SNRNP27 STAU1 STK17A STX1B TAF13 TERF2IP TOP1 ZBTB11

Column: CAS-116-3066-s010.xlsx-Esophagus_down-Esophagus_M_1502
Genes (72): AHCY ANXA1 ANXA2 ARHGAP32 ASCL5 BBS4 BDKRB1 BMAL2 CATIP CLDN1 CRYBG2 CYB5R2 DAPP1 DCLRE1C DENND2C DIP2A DMKN DTNBP1 DUSP22 EPHA2 GALNT1 GLTP GPC2 GRHL1 GRHL3 HMGA1 IL13RA1 IL36RN IVL LYPD3 MALT1 MARCKS MAST4 MBOAT2 MINK1 MNMIP1 N4BP1 NDRG1 NKX2-8 NXPH4 PATJ PLA2G4B PLEKHG5 PMAIP1 PPP2R2C PPP4R1 PRMT5 RABGGTA RAP2B RLIG1 RRAGD S100A10 S100A14 SERPINB10 SERPINB2 SERPINB5 SLC25A43 SLC2A1 SOWAHC SOX15 SREK1IP1 SULT2B1 TGM1 TGM5 TIAM1 TMEM154 TNFRSF25 TRIM16 ZDHHC13 ZNF561 ZNF562 ZP3

Column: CAS-116-3066-s010.xlsx-Esophagus_down-Esophagus_M_1525
Genes (45): ADK AFG2B AFTPH ARF6 ATP11B B3GNT2 B4GALT5 CCDC82 CD2AP CDKN2B CDS1 CS ELOVL1 GAREM1 HDIP1 HPSE KLF3 MACROH2A1 MBD2 MDC1 MED8 MRPS10 NAA20 OGG1 ORMDL2 OSTF1 PPP1CC PPP2R2A RAB5IF RAP2A RBM8A RFFL SLC10A7 SLC27A4 SMC4 SRSF9 TARS3 TMEM150A TRIM59 TSG101 TUBA1C TVP23B ZNF207 ZNF783 ZNF827

Column: CAS-116-3066-s010.xlsx-Esophagus_down-Esophagus_M_1621
Genes (7): DNAJA1 DNAJA4 HSP90AA1 HSPA6 HSPA8 HSPH1 UBB

Column: CAS-116-3066-s010.xlsx-Esophagus_down-Esophagus_M_1645
Genes (32): AHCY CLDN1 CRYBG2 CYB5R2 DTNBP1 EPHA2 GRHL3 HMGA1 IVL LYPD3 MBOAT2 MINK1 N4BP1 NDRG1 NKX2-8 NXPH4 PLA2G4B PLEKHG5 PPP2R2C PRMT5 RABGGTA RAP2B S100A14 SERPINB5 SLC25A43 SLC2A1 SOX15 SULT2B1 TGM1 TMEM154 TNFRSF25 ZP3

Column: CAS-116-3066-s010.xlsx-Esophagus_down-Esophagus_M_226
Genes (23): ANGEL2 ATOSB BTBD19 CSNK1E DYNLT4 GSE1 KDM4D MAFF NAB2 NFKBIA PHF13 PHF23 PLK3 PPP1R15A RND3 SERTAD1 SLCO4A1 TGFB1 TIPARP ZFAND2A ZNF100 ZNF43 ZNF566

Column: CAS-116-3066-s010.xlsx-Esophagus_down-Esophagus_M_229
Genes (28): ARC ATP6V0E1 AVPI1 CAPN2 CD59 CD68 EMC3 FEM1C GABARAPL2 GGN H2AJ HEBP1 IFRD1 MAP1S MICU1 MRNIP MYL12A NAMPT OSER1 RAB9A RFK SMS SQSTM1 SUPT4H1 UBE2B UBE2D1 YBX3 YPEL5

Column: CAS-116-3066-s010.xlsx-Esophagus_down-Esophagus_M_266
Genes (89): AGO1 AKIRIN2 ANKLE2 AREG ARHGAP22 B3GNT5 B4GAT1 BACH1 BCL10 BRD2 BRD3 C1orf52 CBY3 CCDC192 CCNK CDCP1 CHST6 CMIP CMTM6 CPO CRLF3 CSNK1A1 CTSB CYP26B1 DNAJB6 ERN1 EXOC8 EZR FAHD2A FAM13A FBXO45 FOXJ2 GCH1 GPER1 H3-3B HELZ2 ID1 IFFO2 IFNGR2 IRF7 KDM7A KLK4 LDLR LGALSL LIPE LRRC8A MCL1 MTF1 NET1 NTPCR OASL PFDN1 PHLDA2 PIGA PSEN1 RAB22A RAPGEF5 RAPH1 RBM15 RCOR1 RFXAP RNF149 SALL2 SCAF4 SLC25A38 SMAD3 SPATA25 SPTY2D1 SRSF4 ST3GAL1 STX11 TBC1D24 TCTN2 TET1 THYN1 TM4SF1 TMEM25 TRA2A TRAF3IP2 TRIB1 TTC8 TVP23C VPS37D ZBTB18 ZCCHC8 ZNF652 ZNF792 ZSCAN2 ZXDB

Column: CAS-116-3066-s010.xlsx-Esophagus_down-Esophagus_M_270
Genes (42): ARB2A ATL1 ATP6V0B B4GALT3 BORCS7 CAPN15 CDC42EP1 CISH CNN2 COX20 CRISPLD1 DHX57 GRK2 IMPG2 KDELR1 LTBR MAP2K3 MAP3K14 MBD1 MBOAT7 MID1IP1 MOB3C NBPF1 NBPF3 PIAS4 PITPNM1 PLEKHG3 PRKD2 R3HDM4 RAD9B RNF4 SAXO6 SDCCAG8 SETMAR SH3TC1 SHB SLC9A1 TNFAIP1 TRIM11 UBALD2 ZC3H3 ZNF598

Column: CAS-116-3066-s010.xlsx-Esophagus_down-Esophagus_M_278
Genes (83): AAK1 ACBD6 ACTR10 AKAP10 ANAPC5 ANKRD13C ATE1 ATXN7 BCL2L13 BRWD3 CAB39 CAMK2D CBL COG5 DCP2 DYNC1I2 ERBIN ERC1 FAM199X FAM53C FEM1B GNG12 GOLPH3 GTF2A1 HIPK1 HYCC2 KAT6A KIFAP3 KRABD5 KRAS MAPK1 MAPK14 MED13 METTL23 MFSD6 MIB1 MID2 MINDY2 MOK NAA30 NAPB NCKAP1 NCOA3 NUMB OSGEP PAWR PPP2CB PPP4R2 PRMT7 PRUNE1 RAB3GAP1 RAB6A RASA1 RC3H1 RC3H2 RIC1 RNF144B RO60 RSPRY1 RYK SHOC2 SLAIN2 SLC30A1 SMAD2 SPAST STYX SUMO4 TAOK1 TBL1XR1 TCEA1 TENT4B TLK2 TNKS UBE2W UBR3 UBXN2A WDR41 WDR44 YAF2 YAP1 YIPF6 ZC3H11A ZNF8

Column: CAS-116-3066-s010.xlsx-Esophagus_down-Esophagus_M_280
Genes (43): ABHD13 ADAM17 AGFG1 ARPP19 ATP2A2 CBFB CBY1 CCNT2 CDPF1 CSNK2A2 DCP1A DDX3X DENND6A DESI2 DGKH DIS3 DNAAF19 FAM187A FAM91A1 G3BP2 GFOD1 HPS5 KDSR KHDC1 LBR LEMD3 MAP3K13 MDM2 NAPG NRIP1 NUP50 PAAF1 PPFIA1 PRRC2C RNF139 RNF215 RPS6KB1 USP15 USP31 USP32 VMP1 WTAP ZFP91

Column: CAS-116-3066-s010.xlsx-Esophagus_down-Esophagus_M_29
Genes (157): AAK1 ABHD13 ACBD6 ACTR10 ADAM17 AGFG1 AKAP10 ANAPC5 ANKRD13C ANKRD17 ARPP19 ASB7 ATE1 ATP2A2 ATXN7 BCL2L13 BCLAF1 BDP1 BRAP BRWD3 CAB39 CAMK2D CBFB CBL CBLL1 CBY1 CCNT2 CDC73 CDPF1 COG5 CSNK2A2 DCP1A DCP2 DDX3X DENND6A DESI2 DGKH DIS3 DNAAF19 DYNC1I2 DYRK2 ERBIN ERC1 ESCO1 FAM187A FAM199X FAM53C FAM91A1 FBXO38 FEM1B FZD6 G3BP2 GFOD1 GNG12 GOLPH3 GTF2A1 HIPK1 HPS5 HYCC2 KAT6A KDSR KHDC1 KIFAP3 KRABD5 KRAS LBR LEMD3 LTN1 MAP3K13 MAPK1 MAPK14 MDM2 MED13 METTL23 MFSD6 MIB1 MID2 MIER3 MINDY2 MOK MRTFB MTM1 NAA30 NAPB NAPG NCKAP1 NCOA3 NRIP1 NUMB NUP50 OSBPL11 OSGEP PAAF1 PAWR PHF20L1 PIBF1 PPFIA1 PPP2CB PPP4R2 PPP4R3B PRMT7 PRRC2C PRUNE1 RAB3GAP1 RAB3GAP2 RAB6A RASA1 RC3H1 RC3H2 RIC1 RNF139 RNF144B RNF215 RNF31 RNFT1 RO60 RPS6KB1 RSPRY1 RYK SCAF11 SHOC2 SLAIN2 SLC30A1 SMAD2 SPAST STYX SUMO4 TAF4B TAOK1 TBL1XR1 TCEA1 TENT4B TLK2 TNKS UBE2W UBE3A UBR3 UBXN2A USP15 USP31 USP32 USP8 VCPIP1 VMP1 WDR41 WDR44 WTAP YAF2 YAP1 YIPF6 ZC3H11A ZFP91 ZFR ZNF614 ZNF644 ZNF649 ZNF8

Column: CAS-116-3066-s010.xlsx-Esophagus_down-Esophagus_M_389
Genes (176): AACS ABHD17C AGBL3 AHCY ANXA1 ANXA2 AQP3 ARAP2 ARHGAP32 ARHGEF5 ASCL5 BBS4 BDKRB1 BICD2 BMAL2 CABP7 CATIP CCDC92 CD24 CELSR1 CLCC1 CLDN1 CLDN4 CLDN7 CRYBG2 CTAGE15 CTAGE4 CYB5R2 DAPP1 DCLRE1C DENND2C DIP2A DMKN DTNBP1 DUOXA1 DUSP22 EFNA3 EHF EML2 EPHA2 F11R FASTKD5 FHDC1 FHIP1A GALNT1 GALNT2 GJB3 GJB4 GLTP GPC2 GPR137C GRB7 GREB1 GRHL1 GRHL3 GRM7 HMGA1 HMGCR HR IFT38 IL13RA1 IL36B IL36RN IL38 IQUB IRF6 IVL JUP KCNK1 KLC3 KLF5 KLK11 LYPD3 MAL2 MALT1 MAP7 MAPK13 MAPK15 MARCKS MAST4 MBOAT2 MFSD11 MINK1 MNMIP1 MTMR1 MYH14 N4BP1 NAGK NCK1 NDFIP2 NDRG1 NECTIN1 NECTIN4 NKX2-8 NMU NOTCH3 NSG1 NXPH4 OR2A7 OSBPL3 PATJ PCDHAC1 PKP3 PLA2G4B PLA2G4F PLEKHG5 PLS1 PMAIP1 POF1B POU2F3 PPP2R2C PPP4R1 PRKACB PRMT5 PROSER2 PTPN9 RAB3D RABGGTA RAP2B RBM47 RDH14 RILPL1 RLIG1 RRAGD S100A10 S100A11 S100A14 S100A16 SACK1G SACK1H SCMH1 SDC1 SEMA4B SERPINB1 SERPINB10 SERPINB2 SERPINB5 SFN SH3BP1 SH3YL1 SLC10A6 SLC25A43 SLC2A1 SLC67A2 SMCO2 SOWAHB SOWAHC SOX15 SPPL3 SREK1IP1 STMP1 STYK1 SULT2B1 TACSTD2 TCF15 TGM1 TGM5 THOC5 TIAM1 TLE4 TMEM154 TMEM41B TNFRSF25 TPD52L1 TRIM16 TXNDC17 USP43 VDR WDFY2 YTHDF2 ZDHHC13 ZMAT2 ZNF561 ZNF562 ZNRF2 ZP3

Column: CAS-116-3066-s010.xlsx-Esophagus_down-Esophagus_M_426
Genes (141): ABI1 ADK ADNP2 AFG2B AFTPH ALDOA AP3S1 ARF6 ARL1 ARL6IP5 ARPC2 ARPC3 ATP11B ATP6V1G1 B3GNT2 B4GALT5 BORCS5 CCDC82 CD2AP CDC42 CDK20 CDKN2B CDS1 CHIC2 CHMP4B CHP1 CHRNB2 CHST3 CLCN3 CMAS COA8 COQ10A CS DIRAS3 DNAJC7 DYNLT3 EEF2K EFCAB14 ELOVL1 ERCC3 ETFDH FAM162A FAM174A FZD8 GAREM1 GSKIP H3-3A HDIP1 HPSE IMPA1 IQCE KCNJ1 KCNMB3 KIAA1191 KIAA1958 KLF3 LAMTOR3 LCMT1 LTA4H MACROH2A1 MADD MANSC1 MAP2K4 MBD2 MDC1 MED8 MFSD1 MIF MOB4 MRPS10 MTCP1 MTPN NAA20 NCSTN NEU3 NIPA1 NPTN OGG1 ORMDL2 OSTF1 PAFAH1B1 PEX13 PFKM PFKP PGAM1 PGK1 PLS3 PPME1 PPP1CC PPP2R2A RAB10 RAB11A RAB18 RAB5IF RAC1 RAMAC RAP2A RBM8A RFFL SCOC SDHC SENP2 SGF29 SLC10A7 SLC27A4 SLC35F5 SLC6A8 SMC4 SRSF9 SUCLG1 TAF7L TARS3 THEM4 TIGD4 TMBIM6 TMEM150A TMEM87A TNPO3 TPI1 TRAF6 TRIM59 TSG101 TUBA1C TVP23A TVP23B TXNRD2 UBE2A UQCC5 UROD VTI1B YWHAZ ZBTB43 ZDHHC21 ZNF207 ZNF696 ZNF706 ZNF770 ZNF783 ZNF827 ZSWIM6 ZXDA

Column: CAS-116-3066-s010.xlsx-Esophagus_down-Esophagus_M_429
Genes (130): ABHD4 ABT1 ADPRS APH1B ARID1A ARMC2 BAZ2A BCL9L BEST4 C1GALT1 CAMSAP1 CDC42BPB CDC42SE1 CFAP36 CHD7 CHURC1 CNP COX11 CRPPA CTNND1 CTSO DCTN5 DIAPH1 DMXL2 DNAI4 EFCAB6 ENSA FARP2 FBRS FMN1 FNTB FZD3 FZD9 GET1 GGA3 GLYR1 GOLPH3L GSPT2 HOMEZ IFT20 IFT22 IFT57 IFTAP IQCK KCNG1 KDM2A KDM5C KMT5A LARP4B LRATD2 LRRC34 LXN MAP6D1 MARK2 MATCAP2 MDH1B MED26 MOCS2 MTA2 MYH15 NECAP2 NFU1 NUDT19 OGDH PAK4 PCF11 PDCD1LG2 PHF8 PIAS3 PIERCE2 PIGP PLAGL2 PLB1 POLM PPFIA3 PRMT2IP PXYLP1 RANBP10 RCC2 RECQL RELCH RITA1 RNF141 RPS27L RREB1 RSPH3 SCAMP4 SEC22C SERGEF SGPL1 SLC66A3 SLC6A9 SLC71A2 SMIM10L1 SMIM20 SNX11 SNX12 SPATA17 SPATA7 SPTLC2 SSH3 STIM1 STK35 SUMF1 SVBP TBL1Y TCTN1 TM9SF4 TMEM203 TMEM230 TMSB15B TOLLIP TRMT44 TULP4 TUSC1 USP6 VPS37C WASHC3 WDPCP WDR20 WIPF2 WRNIP1 ZBTB7A ZBTB7B ZDHHC3 ZDHHC5 ZNF232 ZNF239 ZNF620 ZSWIM8

Column: CAS-116-3066-s010.xlsx-Esophagus_down-Esophagus_M_532
Genes (44): ACAP2 ADCY7 ARFGEF2 ATMIN ATP6V1A C15orf61 CCDC186 CCNYL1 CDKN2AIP DCUN1D1 EIF4H EIF5 EP300 EXOC6B FUBP3 GCOM1 HIVEP1 HOOK3 JAK2 KDM6A LIN54 LMTK2 MICA NBPF20 NCOA6 NKAPD1 NSF NT5C2 OXSR1 RAB11FIP1 RAB3A RALGAPB RNF111 RP9 STK24 STRN STX17 TCF20 TET2 TMCC1 TSPYL1 USP6NL VPS4B XRN1

Column: CAS-116-3066-s010.xlsx-Esophagus_down-Esophagus_M_794
Genes (15): ATOSB BTBD19 CSNK1E DYNLT4 GSE1 MAFF PHF23 PLK3 PPP1R15A RND3 SERTAD1 TGFB1 TIPARP ZFAND2A ZNF43

Column: CAS-116-3066-s010.xlsx-Esophagus_down-Esophagus_M_798
Genes (11): FEM1C GABARAPL2 IFRD1 MRNIP NAMPT OSER1 RAB9A UBE2B UBE2D1 YBX3 YPEL5

Column: CAS-116-3066-s010.xlsx-Esophagus_down-Esophagus_M_829
Genes (32): ALAS1 AMDHD2 ASB13 BTBD1 CEMP1 CNBP COPS2 CRNKL1 EIF3J EIF4A2 GPBP1 GTF2B LRRC27 MAP3K7 MAPK1IP1L NCKIPSD PNRC2 PPA1 PURB RSRC2 SLC38A2 SMNDC1 SNRNP27 STAU1 STK17A STX1B TAF13 TAF7 TERF2IP TOP1 UBE2D3 ZBTB11

Column: CAS-116-3066-s010.xlsx-Esophagus_down-Esophagus_M_84
Genes (516): A2ML1 AACS ABHD17C ACD ACO1 ACTRT3 ACVR1B ACVR1C ADAD2 ADAMTSL5 AGBL3 AHCY ALOX15 ALS2CL ANXA1 ANXA2 AQP3 ARAP2 ARFGEF1 ARHGAP30 ARHGAP32 ARHGEF33 ARHGEF4 ARHGEF5 ARRDC4 ASCL5 ASPG ATG4D ATP2C2 AVL9 B4GALNT3 BARX2 BBS4 BDKRB1 BICD2 BICDL1 BLCAP BMAL2 BNIPL BROX BSN BTRC C12orf56 C12orf57 C17orf100 C19orf33 C19orf44 C3orf52 C6orf136 CABP7 CACNA2D4 CALML4 CALML5 CARD14 CASZ1 CATIP CC2D1A CCDC120 CCDC32 CCDC92 CD24 CD9 CDK18 CDK5R1 CDKN2C CELSR1 CELSR2 CHRNB4 CITED4 CLCC1 CLDN1 CLDN16 CLDN4 CLDN7 CMKLR2 CMTR2 CNOT12 CPOX CRYBG2 CSNK1G1 CSTA CSTF2 CTAGE15 CTAGE4 CTNNBIP1 CUEDC2 CYB5R2 CYP2D6 CYP2R1 CYP4F11 CYP4V2 CYTH1 DAPP1 DCLRE1C DDI2 DDR1 DENND1B DENND2C DGKA DIO2 DIP2A DLG1 DMKN DSC2 DTNBP1 DUOX1 DUOXA1 DUSP19 DUSP22 EBPL ECH1 EDAR EFNA3 EHF EML2 EMP2 ENGASE ENTPD5 EPGN EPHA1 EPHA2 ERCC6 ESPL1 ESPN ETFB EVPL EVPLL EXOC4 EXPH5 F11R FABP12 FAM135A FAM181B FAR1 FASTKD5 FGF11 FHDC1 FHIP1A FKBP15 FSBP FZD5 G6PD GAB1 GABRE GALNT1 GALNT14 GALNT2 GALNT4 GAN GCA GCSAM GIT2 GJA9 GJB3 GJB4 GLT8D1 GLTP GNA15 GNPDA1 GOLGA2 GOLGA3 GPBP1L1 GPC2 GPR107 GPR137C GPR157 GRB7 GREB1 GRHL1 GRHL3 GRM7 GTF3C5 HAUS7 HCAR2 HIBCH HIP1R HIVEP3 HMGA1 HMGCR HOOK2 HOXA2 HOXA3 HOXA4 HR HRNR HSPB1 HTATIP2 IFT38 IFT88 IGSF22 IKZF2 IL13RA1 IL1RN IL36B IL36R IL36RN IL38 INCENP INPP1 IQUB IRF5 IRF6 ITGA2 ITPRIPL2 IVL JMJD7-PLA2G4B JUP KCNJ14 KCNJ6 KCNK1 KCP KDM2B KDM5B KIAA1549L KIAA1671 KIF3B KLC3 KLF5 KLF8 KLHDC10 KLHL34 KLK11 KRT18 KRT33B LIN7C LIPI LIPM LLGL1 LRBA LRRC56 LRRC8E LYPD3 MAB21L4 MAGEF1 MAL2 MALT1 MAP7 MAPK13 MAPK15 MAPKBP1 MARCKS MAST4 MAX MBOAT2 MCC MDFI ME2 MEAK7 METAP1 MFSD11 MGST2 MIA3 MICALL2 MINK1 MINPP1 MIOS MKRN1 MNMIP1 MTMR1 MTNAP1 MUC15 MYH14 MYO18A N4BP1 NAGK NAPEPLD NBEAL2 NBPF14 NBPF19 NCK1 NDFIP2 NDRG1 NEBL NECTIN1 NECTIN4 NEK9 NFRKB NHSL3 NINJ1 NKX2-8 NMU NOD2 NOTCH3 NPLOC4 NPNT NR6A1 NSG1 NSMCE3 NTSR1 NXPH4 OAS1 OMP OR2A7 OSBPL2 OSBPL3 OTOP2 OTOP3 OTUB2 OVOL1 PAK5 PALMD PANK4 PATJ PAX1 PCDHAC1 PDCL2 PDIA5 PDPK1 PEDS1 PERM1 PERP PGD PGLYRP3 PHLDB3 PICK1 PKP3 PLA2G4B PLA2G4F PLD1 PLEKHG5 PLEKHN1 PLS1 PMAIP1 POF1B POU2F3 PPP1R13L PPP2R2B PPP2R2C PPP2R3C PPP4R1 PRAG1 PRDX1 PRKACB PRMT5 PROSER2 PRR14L PRR5L PRRT4 PTGR1 PTPDC1 PTPN9 PTPRF RAB11FIP2 RAB29 RAB3D RABGGTA RAD51D RAET1E RAET1G RAET1L RAP2B RAPGEFL1 RARG RASL11B RBM47 RCAN3 RDH14 RGS12 RIC8B RILPL1 RIPK4 RLIG1 RNF225 RNF44 RP1L1 RPRD2 RRAGD RTKN2 RUFY3 S100A10 S100A11 S100A14 S100A16 SACK1A SACK1G SACK1H SCEL SCMH1 SDC1 SELENOO SEMA3F SEMA4A SEMA4B SEPTIN5 SERPINB1 SERPINB10 SERPINB12 SERPINB2 SERPINB3 SERPINB5 SFN SH3BP1 SH3BP4 SH3YL1 SLC10A6 SLC19A1 SLC22A15 SLC22A23 SLC25A43 SLC26A6 SLC2A1 SLC2A10 SLC35B2 SLC38A6 SLC39A11 SLC4A2 SLC67A2 SLC9A8 SLC9D1 SLCO3A1 SLURP1 SMCO2 SMYD4 SNAP47 SOWAHB SOWAHC SOX15 SP1 SPIDR SPPL3 SPRING1 SPTBN2 SPTLC3 SREBF2 SREK1IP1 SRXN1 STK38 STMP1 STON2 STXBP4 STXBP5 STYK1 SUCO SUDS3 SULT2B1 SUSD4 SYTL1 TACSTD2 TAF3 TAF4 TALDO1 TBC1D10A TBC1D14 TBX6 TCF15 TDRD9 TGM1 TGM5 THAP12 THOC3 THOC5 TIAM1 TIFA TINCR TLE4 TMEM117 TMEM154 TMEM205 TMEM217 TMEM40 TMEM41B TMEM62 TMEM79 TMPRSS13 TNFRSF25 TNFSF9 TNK1 TOP6BL TPD52L1 TRIM13 TRIM16 TRIM24 TRIM26 TRIM36 TRIM56 TRIM7 TSPAN14 TTC22 TUBD1 TXK TXN TXNDC17 UBAC1 UBE2D4 UNC5B UNC5D UNC93A USH1G USP43 VANGL2 VDR VPS35L WDFY2 WDR59 XG XKRX YTHDF2 ZBED4 ZC3H7A ZDHHC13 ZMAT2 ZNF185 ZNF217 ZNF326 ZNF385A ZNF462 ZNF503 ZNF561 ZNF562 ZNF675 ZNF681 ZNF703 ZNF750 ZNRF2 ZP3 ZSCAN22

Column: CAS-116-3066-s010.xlsx-Esophagus_down-Esophagus_M_878
Genes (69): ACP6 ACTG1 ACTR3 ARF4 ARG2 ARHGAP33 ARL5A ATG4A BCAS2 BRD7 BZW1 CDV3 CNNM2 COPB2 DCUN1D3 DDX52 DNAJA2 EDEM1 EIF4E EREG ERP44 ETF1 FRS3 GNL3 GOLGA5 HAPSTR1 HNRNPH2 HSPA4 JADE2 KCNA2 LMO2 MAP3K5 MAP4K4 MARK3 MLYCD NDEL1 NRBF2 PACC1 PDP1 PDZD8 PIP5K1A PLAA PLSCR1 PPP1R15B PPP2CA PRELID3B PRSS36 PSMC6 PTS RAB1A RAD23B RPH3AL SERP1 SF3B6 SLC20A2 SLC25A20 SLC35F2 SLC41A3 SOX4 SRPK1 STX12 TFG UBE2D2 UBE2F UBE2H UGCG VAPA ZNF319 ZNF460

Column: CAS-116-3066-s010.xlsx-Esophagus_down-Esophagus_M_91
Genes (161): ABI1 ACSBG1 ADK ADNP2 AFG2B AFTPH ALDOA AMACR AP3S1 ARF6 ARL1 ARL6IP5 ARPC2 ARPC3 ATP11B ATP6V1G1 B3GNT2 B4GALT5 BORCS5 CCDC82 CD2AP CDC42 CDK20 CDKL2 CDKN2B CDS1 CHIC2 CHMP4B CHP1 CHRNB2 CHST3 CLCN3 CMAS COA8 COQ10A CS CXorf38 DDAH1 DIRAS3 DLGAP1 DNAJC7 DYNLT3 EEF2K EFCAB14 ELOVL1 ERCC3 ETFDH FAM162A FAM174A FYB2 FZD8 GAREM1 GSKIP GSTT2 GSTT2B H3-3A HDIP1 HPSE IDH3A IGSF11 IMPA1 IQCE KCNJ1 KCNMB3 KIAA1191 KIAA1958 KIF21A KLF3 LAMTOR3 LCMT1 LRRN2 LTA4H MACROH2A1 MADD MANSC1 MAP2K4 MBD2 MDC1 MED8 MFSD1 MIF MOB4 MRPS10 MTCP1 MTPN NAA20 NCSTN NEU3 NIPA1 NPTN NT5C3A OGG1 ORMDL2 OSTF1 PAFAH1B1 PAQR8 PEX13 PFKM PFKP PGAM1 PGK1 PHC1 PIH1D2 PLS3 PPME1 PPP1CC PPP2R2A RAB10 RAB11A RAB18 RAB5IF RAC1 RAMAC RAP2A RBM8A RFFL RTP1 RUFY1 SCOC SDHC SENP2 SGF29 SLC10A7 SLC27A4 SLC35F5 SLC6A8 SMC4 SRSF9 SUCLG1 TAF7L TARS3 TH THEM4 TIGD4 TMBIM6 TMEM150A TMEM87A TNPO3 TPI1 TRAF6 TRIM59 TSG101 TUBA1C TVP23A TVP23B TXNRD2 UBE2A UQCC5 UROD VTI1B YWHAZ ZBTB43 ZDHHC21 ZNF207 ZNF696 ZNF706 ZNF770 ZNF783 ZNF827 ZSWIM6 ZXDA

Column: CAS-116-3066-s010.xlsx-Esophagus_down-Esophagus_M_985
Genes (78): AHCY ANXA1 ANXA2 ARHGAP32 ASCL5 BBS4 BDKRB1 BMAL2 CATIP CLDN1 CRYBG2 CYB5R2 DAPP1 DCLRE1C DENND2C DIP2A DMKN DTNBP1 DUSP22 EPHA2 GALNT1 GLTP GPC2 GPR137C GRHL1 GRHL3 HMGA1 IL13RA1 IL36B IL36RN IL38 IVL LYPD3 MALT1 MARCKS MAST4 MBOAT2 MINK1 MNMIP1 N4BP1 NDRG1 NKX2-8 NXPH4 PATJ PLA2G4B PLEKHG5 PMAIP1 PPP2R2C PPP4R1 PRKACB PRMT5 RABGGTA RAP2B RLIG1 RRAGD S100A10 S100A14 SEMA4B SERPINB10 SERPINB2 SERPINB5 SLC25A43 SLC2A1 SMCO2 SOWAHC SOX15 SREK1IP1 SULT2B1 TGM1 TGM5 TIAM1 TMEM154 TNFRSF25 TRIM16 ZDHHC13 ZNF561 ZNF562 ZP3

Column: CAS-116-3066-s010.xlsx-Brain_up-Brain_M_1130
Genes (13): A2M CALHM5 CASP12 CXCL12 CYSLTR1 EMCN FMO1 ITM2A PGM5 PODN SLC1A7 TDRD10 TNFRSF19

Column: CAS-116-3066-s010.xlsx-Brain_up-Brain_M_153
Genes (37): AAMDC ADA2 ARMCX6 ATRAID CORO1B CYB5A FGFBP2 FMO4 FUCA2 GALK1 HAUS4 HDGF HEBP1 HSD17B10 KATNA1 KCTD5 LSM2 MCM5 MVB12A NPC2 PDGFA PPCDC PTMA RNASEH2A ROM1 RPS27L SCAMP2 SEC11A SEC11C SERPINB6 SIGIRR SRGAP1 SYF2 TMEM179B TSPO YBX1 ZDHHC12

Column: CAS-116-3066-s010.xlsx-Brain_up-Brain_M_617
Genes (19): C1orf54 CCND3 CD99 ECHDC3 FCGRT GMPR IGFBP7 MDK OTOS PIR PRDX1 RARRES2 RNASE4 SDSL TMCO4 TMEM176A TMEM176B TMEM35B VIM

Column: CAS-116-3066-s010.xlsx-Brain_up-Brain_M_830
Genes (17): C1QTNF1 COL18A1 COL6A2 CPAMD8 CPXM1 CTSK HSPG2 ID1 ID3 ILK MYO1C NT5DC2 PCOLCE PHETA2 RRAS SOX18 TGFB1I1

Column: CAS-116-3066-s010.xlsx-Brain_up-Brain_M_832
Genes (16): ANGPT1 CCDC80 DMD ELL3 GAS1 IGFBP5 LTBP1 MAP7D3 MDFI MSRB3 NTN1 PRKG1 RSU1 SRPX TENT5B TMEM45A

Column: CAS-116-3066-s010.xlsx-Brain_down-Brain_M_1317
Genes (65): AHSA1 ALKBH5 ARG2 ATG101 B4GALT3 BANP C17orf67 CACYBP CC2D2B CCIN CCT2 CCT3 CCT4 CCT5 CCT7 CIMIP2C CKS2 CLPTM1L CSNK2A2 DDIT3 DEDD2 DNAJA1 DNAJB6 DNAJC25-GNG10 EIF1AD EIF1B EMC3 ENGASE FAM204A FKBP4 FSIP2 HSP90AA1 HSP90AB1 HSPA4 HSPA8 HSPB9 HYOU1 JMJD6 MED4 MRPS6 MT-CO3 NOP16 NPC1L1 NUDT9 NUP62 PIGB PPID RAB39A RBM14 RCC1 SDF2 SIAH2 SIN3A SMG7 SPR STIP1 TNPO3 TRIM16 WDCP WDR4 WNT11 YARS2 YIPF1 ZNF473 ZSCAN31

Column: CAS-116-3066-s010.xlsx-Brain_down-Brain_M_138
Genes (120): AKIRIN2 ANAPC1 ANKRD17 ARID1B ATP1B3 ATXN7L1 ATXN7L3B C1orf74 CAB39 CAND1 CBY1 CDKL2 CHCHD4 CHP1 CIAO1 CLSPN CLTC CNPY4 COA7 CRACD CUL2 DNAJC16 DRC12 DUSP18 DUSP3 DYM DYNC1LI1 EARS2 ECPAS EPC2 EPG5 FAHD1 FAM47E-STBD1 FGF10 FITM2 G3BP2 GLYR1 GRSF1 GSE1 GTF2H1 HCCS HDX HIVEP1 HIVEP2 HRH2 IDH3A KDM4A KIFBP KLHL12 KMT2A LDHA LRPPRC MAPRE2 METAP1 METTL2A METTL2B MGAT5 MID2 MIEF1 MRPL35 MSL1 MTMR9 MYBPHL NCOR1 NDUFAF4 NPEPPS NRBF2 NSUN4 NUDT4B NUMB NUP93 OVCA2 OXR1 PAFAH1B1 PANX1 PARG PDK3 PGK1 PITPNA PLEKHB2 PNMA1 PPP2R5E PROCA1 PRPS1 PSME3 PTCD2 PTPRM RAB3GAP1 RAD23B RAN RASSF4 RBBP5 RBM23 RGS7BP RNF111 RNMT RTN4 SCO1 SDAD1 SGIP1 SH3BGRL2 SLC9B2 SMARCD2 SMG8 SPRING1 SUCLA2 TBC1D19 TM7SF3 TMEM183A TMEM216 TYW2 UBE3C UBQLN1 USP10 USP7 VPS35 WDR12 WDR82 ZC3H15 ZNF346

Column: CAS-116-3066-s010.xlsx-Brain_down-Brain_M_204
Genes (94): ABHD14B AHSA1 ALKBH5 ARG2 ATG101 B4GALT3 BANP BCO2 BNIP1 C14orf119 C17orf67 C8orf76 C9orf40 CACYBP CC2D2B CCIN CCT2 CCT3 CCT4 CCT5 CCT7 CIMIP2C CKS2 CLPTM1L CSNK2A2 DAP DDIT3 DEDD2 DNAJA1 DNAJB6 DNAJC25-GNG10 EIF1AD EIF1B EMC3 ENGASE FAM204A FKBP4 FSIP2 GABRR2 GRPEL1 HEXIM1 HSP90AA1 HSP90AB1 HSPA4 HSPA8 HSPB9 HYOU1 INTS9 JAGN1 JMJD6 MED4 MOB2 MRPS6 MT-CO3 MXRA8 NOP16 NPC1L1 NUDT9 NUP62 PHF23 PIGB PIGC PLPBP PPA2 PPID PTGES3 PYGO2 RAB39A RBM14 RCC1 RSPO4 SDF2 SIAH2 SIN3A SIRT7 SMG7 SMIM12 SNX3 SPINDOC SPR SRPRB STIMATE-MUSTN1 STIP1 TNPO3 TRAF2 TRIM16 TXNRD3 WDCP WDR4 WNT11 YARS2 YIPF1 ZNF473 ZSCAN31

Column: CAS-116-3066-s010.xlsx-Brain_down-Brain_M_21
Genes (321): ABHD14B ACAD10 ACCS ACTRT3 ADAT2 AHSA1 ALKBH1 ALKBH5 ARG2 ARID5B ASB16 ASTL ATG101 AVIL B4GALT3 BANP BCL2L10 BCO2 BICD2 BNIP1 C14orf119 C17orf67 C1orf52 C2orf66 C8orf76 C9orf40 CACYBP CC2D2B CCDC117 CCDC127 CCIN CCT2 CCT3 CCT4 CCT5 CCT6A CCT7 CCT8 CD209 CDK7 CENPO CES2 CHIC2 CHORDC1 CIMIP2C CKS2 CLIC2 CLPTM1L CSNK2A2 CTNNBIP1 CYSRT1 DAP DCUN1D3 DDIT3 DEDD2 DHX35 DHX57 DIS3L2 DNAJA1 DNAJA4 DNAJB1 DNAJB4 DNAJB6 DNAJC10 DNAJC25-GNG10 EIF1AD EIF1B EIF2S1 EIF5 EMC3 ENGASE ENOX1 ERLIN1 EXOC1 EXOSC3 FAM167B FAM204A FANCC FBXL14 FBXO43 FHDC1 FHIP1B FKBP4 FRAT2 FSIP2 G0S2 GABRR2 GDAP2 GK5 GLYCTK GRPEL1 GTF2B GTPBP8 H2AZ1 H2BC11 H2BC12 H2BC5 H3C10 H3C4 HAS3 HEXA HEXIM1 HGSNAT HIKESHI HMGB3 HSP90AA1 HSP90AB1 HSPA1A HSPA1B HSPA1L HSPA4 HSPA4L HSPA6 HSPA8 HSPB1 HSPB9 HSPD1 HSPE1 HSPH1 HYOU1 IER5 IFFO2 IFRD1 IFT57 IL3RA INTS9 JAGN1 JMJD4 JMJD6 KBTBD8 KCTD21 KLHDC1 KLRG1 KPNA2 LMAN2L LRIF1 LSM12 LTA MACO1 MACROH2A1 MAFA MAMDC2 MAPK14 MCU MED4 MIA MICB MISP MKNK2 MOB2 MRPL18 MRPL44 MRPS6 MT-ATP6 MT-ATP8 MT-CO1 MT-CO2 MT-CO3 MT-CYB MT-ND1 MT-ND2 MT-ND3 MT-ND4 MT-ND4L MT-ND5 MT-ND6 MTERF1 MTMR12 MXD1 MXRA8 MYCL NAA40 NCOA5 NEU1 NFATC2IP NKRF NOCT NOLC1 NOP16 NOP2 NPC1L1 NSMCE3 NTAQ1 NUDCD1 NUDT9 NUP62 OIT3 OSTF1 P2RX4 P4HA2 PAPOLG PAQR7 PARD6G PCBP1 PCID2 PHF23 PIGB PIGC PLK4 PLPBP PLPP6 PMF1-BGLAP POGLUT2 POLDIP2 PPA2 PPID PPIL3 PPP1R15A PRND PSMC6 PTGES3 PTTG1 PUS3 PYCR3 PYGO2 RAB36 RAB39A RAD17 RBM14 RBM4 RCC1 RETREG3 RGS2 RHNO1 RND1 RRAD RRAGB RSAD1 RSPO4 RSRC2 SACK1D SAMTOR SARAF SCGB2B2 SDF2 SERPINF2 SERPINH1 SETD6 SFXN2 SIAH2 SIN3A SIRT7 SIX4 SLC25A10 SLC25A25 SLC35E3 SLC37A3 SLC5A9 SLC6A6 SMG7 SMIM12 SMNDC1 SNAI1 SNX14 SNX2 SNX3 SNX31 SPINDOC SPR SRPRB SRRM5 SRSF7 ST3GAL1 STIMATE-MUSTN1 STIP1 STRAP STYXL1 SWSAP1 TAF7 TBC1D32 TCEAL9 TCP1 TENT4B TEX22 TICAM2 TM6SF2 TMEM150B TMEM70 TMEM80 TNFSF9 TNPO3 TPCN2 TRAF2 TRIM16 TRIM26 TRIM35 TRPC1 TSPAN32 TTC13 TTC16 TTC34 TTLL11 TXNRD3 UBC UBE2D3 ULBP2 USP36 USPL1 WDCP WDR4 WDR62 WNT11 YARS2 YIPF1 YIPF5 YTHDF2 YY1 ZBTB2 ZCCHC2 ZFAND2A ZNF202 ZNF449 ZNF473 ZNF530 ZNF586 ZNF629 ZNF69 ZPR1 ZSCAN31 ZSCAN5A ZUP1

Column: CAS-116-3066-s010.xlsx-Brain_down-Brain_M_264
Genes (39): ADARB1 ADCY9 APAF1 ASCC2 ATRN BTRC CDK4 COA4 EMC1 FAM222B FBXL20 FHOD3 GALNT11 GPR155 GPR176 GPR26 GSKIP H2AJ INPP4A IRS1 JAZF1 JHY KLHL29 NUBP1 OPRM1 PHLPP2 RBFOX2 RIPOR2 SKAP2 SLC16A14 SLC35B4 SLC35E1 SLIT2 STS TMEM178B TMEM182 TOM1L1 UBP1 ZNF600

Column: CAS-116-3066-s010.xlsx-Brain_down-Brain_M_271
Genes (13): CBX5 CFAP95 CIPC CITED1 DIRAS3 FNDC4 GLDC HMGA1 KCNK13 SH3RF3 SYT6 USB1 ZC3H12D

Column: CAS-116-3066-s010.xlsx-Brain_down-Brain_M_334
Genes (29): ANKLE2 ATF4 BUD31 CARS1 CCDC137 CD2BP2 COX19 DDX50 EIF1 EIF2S2 GDI2 GMEB1 GPAT4 HTATIP2 LURAP1L NEIL2 PDRG1 RFC2 RNF7 RPL39L TLL2 TXNL4B UBE2F VRK3 VWA8 ZNF212 ZNF263 ZNF343 ZNF581

Column: CAS-116-3066-s010.xlsx-Brain_down-Brain_M_514
Genes (33): ADAR ALAS1 APOL2 BTN2A1 CCL8 CD274 CDCP1 CLP1 CTSB DDX19A DHRS2 GLRX GTPBP2 HEXB IFNGR2 JAK3 KARS1 LGMN NANS NLRC4 PGD PTPN2 RNF19B SEPHS2 SLC25A19 SND1 SPATS2L TNFAIP2 TRAPPC2B TRIM69 UBD UBE2C WARS1

Column: CAS-116-3066-s010.xlsx-Brain_down-Brain_M_7
Genes (182): AFTPH AK6 AKIRIN2 ANAPC1 ANKRD17 AP1G1 ARFGEF1 ARID1B ARL6IP5 ASNSD1 ATG5 ATP1B3 ATXN7L1 ATXN7L3B BAG5 BOD1L1 C1orf74 CAB39 CACUL1 CAND1 CBY1 CDC37L1 CDKL2 CHAMP1 CHCHD4 CHP1 CIAO1 CKAP5 CLOCK CLSPN CLTC CNPY4 COA7 CRACD CUL2 DNAJC13 DNAJC16 DOLK DRC12 DRD4 DUSP18 DUSP3 DYM DYNC1LI1 EARS2 ECPAS EIF2AK4 EPC2 EPG5 ERCC6L2 FAHD1 FAM47E-STBD1 FBXO25 FBXO28 FGF10 FITM2 G3BP2 G6PC3 GCK GLYR1 GNPNAT1 GRSF1 GSE1 GTF2H1 HCCS HDX HEATR5B HECTD1 HIVEP1 HIVEP2 HRH2 IDH3A KDM4A KIFBP KLHL12 KMT2A LDHA LRPPRC MAPRE2 MARS2 METAP1 METTL2A METTL2B MGAT5 MID2 MIEF1 MIOS MRPL35 MRPS35 MSL1 MTMR9 MYBPHL NAA30 NARS2 NCOR1 NDUFAF4 NGLY1 NPEPPS NRBF2 NSUN4 NUDT4B NUMB NUP155 NUP93 NUS1 OVCA2 OXR1 PAFAH1B1 PANX1 PARG PBX4 PDK3 PGK1 PIGO PITPNA PLEKHB2 PNMA1 POLR1D POLR2B PPP2R5E PRKDC PROCA1 PRPF18 PRPS1 PSME3 PTCD2 PTPRM PURB RAB3GAP1 RAD23B RALGAPB RAN RANBP2 RASSF4 RBBP5 RBM18 RBM23 RGS7BP RNF111 RNMT RSL24D1 RTN4 SAT2 SCO1 SDAD1 SGIP1 SH3BGRL2 SLC35B2 SLC9B2 SMARCD2 SMG8 SPRING1 SUCLA2 SUPT16H TADA2A TBC1D19 TFB2M TM7SF3 TMEM131 TMEM183A TMEM216 TOPBP1 TREX1 TRIAP1 TYW2 UBA5 UBE3C UBE4A UBQLN1 USP10 USP7 USP9X VPS35 WDR12 WDR82 ZBTB11 ZBTB39 ZC3H15 ZMYM4 ZNF346 ZNF417 ZNF830
